Source: Rummagene, which extracts columns of genes from supplementary tables. Genes are given as human symbols even where the study used another organism, and not in the table's order.

Genes (12): MPO, CR2, HP, CD5, SLAMF1, MMP9, CD8A, TNFRSF17, PIK3R1, PEX3, ELANE, PLA2G7
Column: 10142_2023_1091_MOESM7_ESM.xlsx-orig_edge_list-Source
Caption: genes. The TF-gene network comprises 57 nodes and 98 edges (Fig. 6, Supplementary File **S6**)  (XLSX 11 kb)

Genes (44): USF1, GATA3, PPARG, TFAP2C, STAT3, SOX10, HNF1B, E2F1, ELK1, FOS, NR3C1, NFIC, SREBF1, POU2F2, GATA2, KLF4, MEF2A, E2F6, FOXA1, CEBPB, NFKB1, FOXD1, MYB, FOXF2, FOXC1, NKX3-2, PRRX2, SRF, FOXL1, BRCA1, YY1, USF2, EGR1, TEAD1, HNF4A, HOXA5, TP53, JUN, IRF2, CREB1, TP63, MAX, HINFP, RELA
Column: 10142_2023_1091_MOESM7_ESM.xlsx-orig_edge_list-Target
Caption: genes. The TF-gene network comprises 57 nodes and 98 edges (Fig. 6, Supplementary File **S6**)  (XLSX 11 kb)

Genes (56): YY1, MYB, FOXA1, MEF2A, TP53, SOX10, CR2, NKX3-2, POU2F2, SLAMF1, TEAD1, KLF4, IRF2, GATA3, HINFP, FOXF2, NR3C1, HNF1B, SRF, FOXC1, PRRX2, CEBPB, NFKB1, E2F6, SREBF1, TFAP2C, CREB1, STAT3, TNFRSF17, CD8A, GATA2, HP, HOXA5, RELA, USF2, EGR1, BRCA1, NFIC, MPO, FOXD1, PEX3, CD5, TP63, FOXL1, JUN, ELK1, PLA2G7, E2F1, USF1, MAX, PPARG, MMP9, HNF4A, FOS, ELANE, PIK3R1
Column: 10142_2023_1091_MOESM7_ESM.xlsx-orig_edge_list-Label
Caption: genes. The TF-gene network comprises 57 nodes and 98 edges (Fig. 6, Supplementary File **S6**)  (XLSX 11 kb)

Genes (36): UBASH3A, PURA, HLA-DOB, PIK3R1, LY75, PIK3AP1, E2F1, CES1, GZMK, TRAF5, TYSND1, ELANE, MMP9, CD5, CD8A, ORM2, DTL, HP, MYBL1, SLAMF1, BCL2A1, MPO, MBNL2, SLC2A14, DPP4, TNFRSF17, PLA2G7, FCRLA, SAMSN1, GMNN, CARD16, FCMR, ORM1, CLIC4, PEX3, CR2
Column: 10142_2023_1091_MOESM6_ESM.xlsx-HubbaTable-name
Caption: intersecting sets, and 12 DEGs were identified as hub genes (Fig. 5B, Supplementary File **S5**)  (XLSX 13 kb)

Genes (450): EYA3, ROR2, TPRKB, ID4, COL10A1, TSC22D1, USP6, TMIGD3, FAT3, GABBR1, WARS2, NUDCD2, OTC, ELF5, GLT8D1, GOLGA6L7, HAUS6, ADORA3, NOL8, HLA-G, ODF2L, HTR2B, TMEM130, PRPH, WSB2, ADI1, ATG2B, HECA, GADD45GIP1, AZGP1, CA3, MPHOSPH6, TLCD1, DYNC1LI1, LGALS8, GTF2H1, SSTR2, NXNL1, MINPP1, CCNJ, ALPP, CAPZA1, KITLG, XRCC4, NADK2, AFTPH, B3GNT5, SMN1, BZW1, NLK, VHL, LIFR, LYSMD3, PEG10, CILP, POTEM, RHOB, TMEM65, BAG2, B4GALT6, TAF4B, CD27, CBLN4, IKBKB, FDCSP, MINDY2, EFHC2, HERC4, SMIM12, HSD11B1, FGG, HOXC8, MEOX2, BCLAF3, COLEC11, HS2ST1, CCL19, DYNAP, TRMT6, ITGB6, ATMIN, NID2, LRRC40, UBASH3B, MAPK9, SRSF3, SEPTIN11, COL21A1, ESRRG, DAPP1, HNRNPLL, LAPTM4A, NCAM2, ASB16, FNDC1, WDR44, EIF1AD, ECHDC1, SLA2, UFM1, GLI2, BLVRB, SV2B, ILK, MNAT1, CXCL13, GJB2, CORIN, TUBA3D, CDCA7, CWC22, PM20D2, SERPIND1, CLDN2, PNPT1, KDM5D, SERPINE2, TLR10, ZBTB2, GFI1, TTC33, FBN3, MUC16, EED, EPB41L2, PCDHB16, ROCK1, ABL1, RNPC3, GAS2, GREM1, PYROXD1, TSN, DPP6, HAS1, TUBD1, MMRN2, PTGES3, C18orf32, DNAAF4, MOB1B, HERPUD2, BLZF1, CHRDL2, TXNL1, RBBP6, PRDM1, NCOA1, AKAP10, CPOX, PFDN4, ZNF43, SLITRK2, ADAMDEC1, FCRL2, RFX2, HAUS2, PLA2G2A, SFRP1, SRPX2, ACSS2, COPS2, PERP, TP63, PPP2CB, NXT2, NDUFB9, DNAJC2, SLITRK6, PIGX, RAB14, HRC, NNT, SCARA3, DUSP26, BBIP1, ACTC1, PTGER1, C6orf62, MED13L, CEMIP, RERGL, CCAR1, PNOC, GRM8, HMGB1, PSMC6, RAB6A, CNTN6, SPAST, NTNG1, RSPO1, ROBO1, NAE1, PPP1R9A, DNTTIP2, BPIFA1, TERF1, POLI, TOPORS, SLC29A3, SGMS2, CD19, ZNF79, SEPTIN10, EAPP, DPYS, DMXL1, KRT4, ZNF735, DUSP11, FCRLB, GIPC2, CHRNA1, HEXA, PCP4, VRK2, FRZB, PIAS2, CLTC, HS3ST2, RABGEF1, PPP3CA, PI4K2B, CST1, SYAP1, RANBP2, TMEM107, RAX2, OTUD1, MSC, NHLRC2, TAF1D, SOX21, PGBD5, ANXA4, AIMP1, PMAIP1, MYADM, KRT27, CREM, SLC39A8, GBP3, XAGE1A, AK6, RANGRF, POSTN, POLR2K, ST6GALNAC5, BHLHE22, KCNS3, SEPTIN7, SPOCK1, NUDT12, ODR4, TMEM176B, CLK1, TFPI2, SMOC2, KRT222, CASP6, TRAPPC6B, PDE1A, PTN, PNPLA8, MYO7A, FBXO38, CYRIB, RASGEF1B, TMA16, RBP4, ERGIC2, ABCA8, CHD1, DCAF13, HOXB7, VAPB, TUSC3, U2AF1, ZNF728, KATNBL1, DTX1, KIFBP, MYO3B, ESPNL, CTSK, DDHD1, OSBPL11, ADAM10, TMEM106A, UBA6, CLTRN, SLC5A1, METTL2B, FEM1B, SCIN, RAB33B, SNX24, BMF, CLMP, NBEA, MS4A4E, DENND4A, CBY1, DICER1, CEP63, C2orf69, RBM7, MRPL19, PTPN2, IRX6, MPLKIP, RBMXL1, G3BP1, CD46, ARRDC5, DLG1, DNAJC1, EPHB6, CAMK1G, FGA, REL, C1S, KRT17, NAA50, ACTA1, ANKRD44, RANBP9, VSNL1, FGF12, OMA1, MED21, IFT88, MTF2, LGALS3, GSDME, MSTO1, FAM199X, SERINC3, SLC71A1, TCEA1, RPRML, TYRP1, PRKAR1A, EPS8, ATP13A4, ZFP36L1, CYP3A5, SMAD5, IL1RAPL1, RARRES1, MFSD2A, ZNRF2, KIZ, SNX14, EDNRB, EDN1, SKP2, RPEL1, NUDT15, SEPTIN3, NR4A2, LSM6, EXOC8, APOE, SLC26A2, AGR3, DPH7, PIK3CA, NPL, BNIP3L, SPIN4, C6orf120, MMP7, NDUFAF7, DCSTAMP, BCHE, GKAP1, SNAP23, HSD17B11, UQCC5, RASGRF1, TASL, DDX59, SEMA3C, MRPL48, TSPAN12, HEXD, RPN2, ACTR3, CKMT2, PARP16, PTGIS, EPG5, FAM241A, SPOPL, ZNF738, NKAP, ZCCHC12, TIMP4, GGT5, IRAK4, COL14A1, PCDHB9, RAMP1, SERPINI1, SUMO1, APPL1, NPTX1, SP3, PPIG, PLA2G2D, BLTP3A, CTNNB1, SLC12A2, PSG3, ZNF658, AP1S3, C1GALT1, SREK1, ROBO2, USP25, MOXD1, KLK7, CENPQ, EXOG, DNASE2B, TXNDC9, UTP3, PTMA, TDP2, TENM3, BTRC, CCDC82, PATE2, TMT1A, AS3MT, ZNF521, VPS26A, KBTBD7, SACM1L, ANP32A, PDCD2L, ARFGEF1, KCNK1, LOX, PALB2, PLAGL1, HOMER1, YTHDC1
Column: 10142_2023_1091_MOESM3_ESM.csv--COPD
Caption: by the three illnesses, 78 DEGs were discovered using Jveen (Fig. 2D, Supplementary File **S2**)  (CSV 79 kb)

Genes (1282): UVSSA, H3C2, PLXNB2, VPS4B, NRROS, ETV6, HIVEP3, PSMF1, H2BC14, PRMT6, H2BC17, ATP8A1, NONO, EMB, TAF1C, SUSD6, HMBS, COQ8A, PXMP4, PPP1R12B, PNRC1, TELO2, MUTYH, USP18, SIAH1, CDK11A, SMARCE1, ATXN7L3B, ACSL5, VMA22, HLA-DRB4, POU2F2, CD93, APPBP2, ERBIN, TMEM200C, RPS6KA4, ELAC2, WDR45B, ZC3H14, ISG15, PRAP1, MLXIP, CRTC1, H1-5, TCTN3, PLXND1, AMOTL1, KRT73, WDR81, TFDP1, ACBD7, UQCRQ, SNRNP200, RAD21, RBM20, ARF6, SLC1A7, RAD23B, RRP1B, PBX1, WDR77, GALM, AKAP8, H4C13, H2AC19, DUSP12, GLCCI1, ATP6V1D, PRRC2B, PEBP1, UFD1, S1PR2, TNNT1, MRPL9, TSPYL4, SMN1, G3BP2, IER5, SLC45A4, MYL6, EP400, NT5C2, FOLR3, ANGEL2, NUP160, IL16, SGSM2, NIPA1, SF3B6, IGF2BP2, CAVIN2, MYL12BP2, TNFRSF8, MT1HL1, DDX21, MRFAP1, TARP, TMEM259, BTAF1, EML4, TSPAN32, YTHDF1, IRF5, ULK3, LSM3, ADGRG5, PPM1F, RALGAPA1, H1-0, STK25, BMAL1, KCTD12, SFI1, MRPL51, MSL1, NPTN, HAT1, SLC44A2, NVL, EXOC3L1, P2RX7, H4C8, FAM131C, MRGPRG, H2BC13, HEG1, ARHGAP30, RPA2, TSPAN4, GIMAP8, AKAP13, SUB1, HDGFL2, PLEKHG3, INTS6L, RBP7, SIN3B, CKS2, DELE1, PHC3, CNNM4, TAF15, SLC6A19, SYTL1, MYO1E, PROSER1, CEP192, CLEC11A, H2AC21, PCNP, MAN2B1, BOLA2B, CGAS, CCR1, TULP4, PIEZO1, UBE3A, ADAMTSL5, CDC23, PHF19, TNFSF13B, CRYM, CNOT3, PF4, B3GAT1, SUPT7L, MPZL1, H2AC17, C11orf71, KRTAP23-1, CCDC6, DROSHA, DYNC1H1, FXYD5, NFATC1, FBXO41, FGL2, PCSK5, TSPO2, NUMA1, DDX27, JADE1, KCNQ3, TENT4A, INF2, PLXNA1, CA1, CLASP2, FTO, NPIPB15, PRKAR1B, CORO1B, RAP1GAP, H2BC9, GFI1B, TMC6, SCGB3A1, NDUFV2, ZNF362, ABHD14A, ZEB1, MAX, APOLD1, TMEM109, DRC1, MAN2B2, SNX1, ID2, RNF6, GCH1, CAB39, DNAJA3, CTDSP2, ATXN2L, SAR1B, AHNAK, NUP93, SMIM1, PI4KA, LEMD3, CIPC, ABCF1, LRRC47, IFIT1, DAAM2, ZNF609, NXF3, RTP4, IFIT1B, C12orf75, SLC25A25, ELAPOR1, BLCAP, FAR1, ANP32E, ITPR1, CYB5R4, COQ4, MT1F, KMT2C, WDR59, POLG2, PELO, ATL3, LGALS3BP, SARNP, PEX26, D2HGDH, PICALM, MRPL27, GMFG, PHTF2, DDX42, QKI, HMG20B, CABP5, VEGFA, DISC1, NFATC3, TMEM106C, HGH1, MSI1, CISD2, CBR4, THOC7, UQCRB, TBL1XR1, ABHD6, DESI1, NDUFA6, GYPE, RFC4, CNN2, AVP, CS, WAPL, ARFIP1, LIMS1, VEZF1, FAM53B, MED15, PIK3R2, RASSF1, USP10, CCSAP, CTSC, ZMIZ2, CPPED1, CD44, PSMA4, AIG1, WDR18, SVBP, CR1L, FAM168B, RAPGEF1, RC3H1, FYCO1, CHPT1, CSNK1G2, DDX23, PDZD8, LALBA, SERP1, GBP1, KLHDC8A, DDX3Y, SUN2, RHAG, HNRNPH1, TMEM248, CALHM2, SLC20A1, KDM4C, MPST, H2AC6, TRAK1, H4C3, STK38, ARPP19, CMTM2, ADGRE3, GNPTAB, TSPAN33, ZFAND3, CDKN2AIP, RPL10L, LHX3, H3C10, ANKS3, ACAT1, MAD1L1, PPIA, H2BC3, UFL1, CYB561D2, CD79A, DNAJC30, SRSF10, HPS6, NECAP2, MED25, SPTB, TRIM10, VPS36, CALML3, SRA1, MTMR1, MS4A3, COX16, MDC1, ZZZ3, MTSS1, HCRTR1, METAP1, EIF3B, SLC41A1, FNTA, RPRD1A, SPCS3, NAPSA, GOLGA8R, ZMIZ1, GLIPR2, PET100, SPTA1, RASSF7, H2AX, NPIPB5, RNF32, PSD4, SYNE1, RANBP1, PCNA, CROCC, DPEP2, OR2W3, TOP1MT, RBM14, JPH3, HLA-DQB2, ICE1, NF2, BRAT1, UBE2E3, MADD, TMOD3, UQCRH, CALM3, SNX18, MT1M, CFD, NLRC3, TMTC1, PCF11, SLC38A2, PNP, PPDPF, HP1BP3, SLC50A1, DNAJC10, ATOX1, ARL4A, KHDRBS1, MTURN, MYRF, ZNF512B, CYTH1, PHB2, DNAJB6, TMED10, SMARCC2, PHF20, MAP2K1, CCL4L2, RABEP2, KHDC4, XKR8, MCUR1, EIF4A1, PACSIN1, SLIRP, MBTPS1, DOK2, YPEL4, PECAM1, CEP95, COX17, FAM76B, PARP14, IMP3, PSME3, CEBPE, GNG2, GOPC, TGOLN2, TRIO, ROMO1, RASAL3, GCOM1, MRPL10, ATG7, DEFA3, REPS1, LAP3, SBF1, ZNF776, TNFSF10, SMIM5, H3C7, SEPTIN6, NDUFS5, RASSF3, TMEM258, MIEF1, GNA11, NUP62, H4C12, KRT81, TMLHE, SPON2, IER3, U2SURP, PYGO2, HSH2D, PRAC2, NOP10, CST3, CD37, FNBP1, YOD1, GNG11, MSN, CXXC5, GABPB1, VSTM1, PRKCA, NPIPA1, NACC2, MNDA, GNAS, ZNF655, PSMB3, BEX3, RNF220, AGPAT1, ZBED5, H2AC11, LYPLA2, KIR2DL4, ARFRP1, ADPGK, SPECC1L, SIAH2, MAPK8IP3, NOLC1, RASSF4, SRSF2, STK39, CAVIN3, PWWP2A, TUT4, FAM78A, JADE2, HAPLN2, RBM10, HSBP1, TNFRSF14, HNRNPA1, AHSP, UBE2F, H4C2, DDX56, NMI, HMHB1, KLHDC7B, EVI2B, PRF1, AAMP, SLC22A7, MED4, KLHDC4, ALOX15B, GLRX, H2BC5, UBE2A, FKBP1B, HERC5, MIER3, PTMS, TES, HIP1R, LRRC14, UBE2D1, ADGRG1, SANBR, CYLD, SEC22B, NOTCH2NLB, CCT4, PTAFR, KRIT1, STAG2, NXF1, TNXB, UBE2L3, C16orf95, LTA4H, EMC9, AAK1, KIR2DS4, RRAGC, SIDT2, UROD, N4BP2L2, MFNG, PTTG2, AASDHPPT, GNG8, PUS1, GZMB, UBA7, ING5, USP24, STAG3, MDGA1, ANAPC13, CHD6, TRIM28, PDE4DIP, ADA2, CCDC88C, AGL, CX3CR1, CARD11, HBM, RELL1, TRPC6, ABHD17A, UBAC2, H4C14, H4C4, NSUN4, NISCH, SEM1, GUCY1A1, ARHGEF37, TTC28, GPBAR1, HERC1, ZDHHC8, SNRPD1, LRIG2, CDC42EP1, CYP20A1, CYFIP2, SLC12A7, NPIPB7, FUS, SEC61G, TMEM167B, C1orf52, CYP2F1, HLA-DRB3, CDKN1B, ARIH2, TRIM34, ZNF3, TESK1, CCNL2, GMPR, NELFCD, FKBP1A, DDX19A, H2BC11, TSLIG1, MAN1B1, PCDHGA7, STARD3, SRP19, AHR, CPNE1, PRPF19, PRDM5, DCAF7, STK10, BCL2L11, ZNF621, METTL3, SMPD4, STAT1, S100A4, DUSP3, ADCY9, VPS11, RIMBP3C, SNRPG, RNF44, SLC2A6, NUP107, ZNF497, SIN3A, SLC25A6, PABIR2, FASTKD4, SH2B3, SLC49A4, OXA1L, ANKRD17, MAK16, ANKRD33, ZEB2, GTF2B, TASOR2, TCL1A, ZNF713, SREBF1, HLA-DRB5, SYNE2, MGAT4B, SNX30, PHOSPHO1, CEP104, YWHAZ, PORCN, PRPF31, PTGDS, IFIH1, PLGRKT, TNFRSF10B, TMEM86B, NEMF, PLAC8, SLC27A1, CDX1, ANKRD13A, ZNF837, AGAP9, DDIT3, AGTPBP1, FAAP20, H4C9, ATP5F1E, MLLT6, MSI2, EXT2, DDB1, MPEG1, U2AF2, H4C11, UBE2NL, HIF3A, ATP10A, ATP7A, CHTF8, ADH5, GNE, DIS3L, HGFAC, NAT10, SSTR3, VCAN, CHD3, RNPS1, KIR2DL2, RUNX1, TET2, RASGEF1A, HNRNPK, CRISP2, ARHGAP25, ILF3, MACROD2, SH3BGRL2, IGSF9B, GSR, CBX7, H3C11, CHIC2, TFF3, ANKRD49, HTT, CRIP1, RPTOR, SULF2, USP11, SIGLEC1, BCLAF1, PDLIM2, POMT1, AP2A2, SCAMP3, H2AC8, ATP5ME, UBP1, LSP1, SETD1A, ATP5PF, SYNJ2BP-COX16, LRRFIP2, ADD3, C2CD5, AARS2, DYNLT1, TMEM167A, CHMP5, RNASET2, UBE2T, MYO1G, H2AC7, RAB28, IL40, KLHL24, SPIN1, GRK3, LAMTOR2, PKD1, GLI4, JAK1, BAHD1, NKTR, RBM17, HECTD1, GALNT10, NYX, NRGN, ZNF12, GTPBP6, TUBGCP6, FHIP2A, TAF4, MED14, DVL1, CRTC3, TUG1, EIF4E3, MEX3D, PPP3CC, PHRF1, GNAZ, RPUSD2, ZDHHC20, PRPF6, FOXN2, IREB2, ASXL1, ARLN, EFCAB14, FIGNL2, GPR88, AMY1C, KLHL9, HLCS, DOCK10, CSGALNACT1, H3C14, STMN1, SIDT1, NUCB2, CCND2, NLRP1, WFDC3, UBA2, LIMD1, TMX3, PCMT1, NEURL4, RNF19B, CBX3, LRRC26, MRPS18C, TUBA1C, RIPOR1, H3C8, LSG1, LAMTOR1, POLG, DUSP18, CRYAA, ARHGAP4, FBXL3, ENDOD1, SGTB, SP140, SLC35E2B, ZNF500, C11orf21, POT1, PTAR1, TMEM209, MKLN1, LSS, KLF13, OGT, ITGA4, ANKRD11, CA2, DENND4C, ANXA1, PHB1, PLCB2, DPH3, H2BC15, WDR82, CAMK1D, PPP1CB, GCN1, CENATAC, AGAP5, PANK3, PPARD, NOP56, PUM1, ITGB7, TOMM5, GUCD1, KCNN4, HES6, SMYD4, OTOA, ZNF268, H4C6, NSUN3, MOB1A, RFX5, NUCLEOLIN, MXRA7, PGGHG, ATP5IF1, KANK2, H2BC18, VPS13C, C5orf15, ARHGEF18, SCAP, TMEM229B, SUCO, ZNF322, FBRS, LRRC3C, RBM4, TKTL1, PSMA6, C19orf38, TRAM1, COXFA4, FAM177A1, HNRNPDL, HEPACAM2, COX7B, SPTAN1, DPCD, H2AC16, RNF141, EGLN1, NDUFS4, H3C6, H1-4, RPA3, LNPEP, XAF1, PWWP2B, OAS2, HIVEP2, DUS3L, XKR9, PRDM2, CHKB, SAR1A, DENND4B, PPP1R12C, BTBD9, WDR6, CAPZA2, CARD9, TMEM95, SRSF6, GNG10, OXCT1, PTTG1IP, CYB561D1, ZNF37A, H2AJ, UQCC2, PABPC4, SSBP4, CD151, TSPAN3, HBG1, H4C1, DOK7, ARPC5, EIF1B, ACTR1B, HSP90AB1, CKLF, COL11A2, ATL2, OSBPL5, CCDC102A, EMID1, CDKL5, HOXA10, HTATIP2, ARHGEF19, KLF2, C9orf72, POLR2B, ITPKB, SAMD11, DEK, DDX54, TMEM158, PDXK, RBM19, MXI1, ALDH3A2, NCAM1, ZNF664, SENP7, FHL1, MEGF6, CEACAM7, CXCR3, ANXA6, PHF20L1, HLA-DQA2, H2BC12, NDUFA1, RAI1, CDK5RAP3, DDX24, KRI1, CST5, PACS1, NUP43, RNF111, CEACAM3, FBRSL1, ACSM5, ZNF587B, PSMA3, SH3TC1, ZRANB2, CCNK, TMEM230, ARHGEF1, PLB1, ADCY7, GGTLC1, NDUFB1, SCAF11, POLR3H, CFAP77, STK26, GK3, PRKX, INTS9, ZNF765, ADNP, OSTF1, SGPL1, BRD1, ZBED11, THSD1, PPP1CC, PSAP, UQCR10, TRIM54, H2AC20, AFF1, NUDT3, SF3A1, SNRK, ZDHHC3, NKX1-2, IL27RA, NDST2, TRAPPC10, ZFAND5, ATP1A1, RPL22L1, H3C4, BRF1, SRSF5, TMCC2, DDX28, VWA1, ERAP2, DTX3L, PBXIP1, OR52K2, DGKQ, ANK1, H1-2, MAST3, FHIP2B, DHX38, CLEC12B, PRDM13, PDPR, ZNF75A, MMADHC, GAK, RBX1, DDX5, CDC37, DBI, FAM156A, TBC1D7, FBXW4, TNFSF12, MTA1, H2AC14, ATOSA, PAG1, RNF4, SERPINB9, MEN1, PRR12, PDS5A, H2AC13, UBE2H, TMEM208, MTCH1, RPS6KA3, CCDC136, ATR, C1orf35, NUP98, CHCHD7, VPS52, FAM219A, STXBP5, REEP5, ABAT, WDR90, CXCL16, KCNH3, KRTAP10-6, PRRC2C, KRAS, NDUFB3, PRPF8, RAVER1, RPS27L, VPS37C, FGFRL1, OR10H2, MX1, BTN2A1, EHMT2, ATXN3, CCNQ, STK11, PLEKHO1, PIK3C2A, ATP5PO, EIF4E2, FOXP1, RNF126, FRMPD3, FTSJ1, POLR2J2, S100B, REPIN1, KDM7A, DIDO1, HTATSF1, SLC22A16, CASP1, ATP5MF, EFR3A, SH2B1, ATXN1L, GSN, MORC3, DPM3, SNX29, METTL16, UTRN, PRDX1, CERK, STK11IP, MT1B, OAS3, EEF2K, ASPNAT, PBX4, AAMDC, H2AC4, H4C5, POLRMT, SPRYD3, AIP, C1GALT1C1, POLR1C, TPM4, SPG7, DPP7, AKT1, WDR74, OLIG1, MBP, WDR86, RASSF5, ERN1, TBXA2R, FAM50B, ZSWIM6, EDEM2, AMD1, KRTAP10-12, AMMECR1L, H2AC12, RNF225, HNRNPR, CSTA, F2R, SETD1B, GTF3C2, ERAP1, CUL5, ITPR3, SMIM13, TTC38, ORMDL3, MPP1, ACOT13, ENPP4, ZCCHC8, SCYL2, TOP2B, FTHL17, H2AC15, FNIP1, ARAP1, TMEM165, SIGLEC10, MYL12B, LAPTM4B, SEPTIN14, HACD3, ARRDC2, MEF2C, DHX35, NUP205, LYPD2, GPR155, TMBIM4, FOXJ3, RAB11FIP4, NPPA, CLIP4, LEPROT, NT5M, LY96, TOM1L2, CBFB, ARHGAP17, AQP1, FCHO2, WDR7, MT1X, UNC119B, RIOK3, GATAD1, GSTO1, DDX18, PRIMA1, KIR3DL2, ZFR, CKS1B, MRPS14, COX7A2, ENY2, GYPB, PTGR3, CSNK1G3, SLC26A11, SRGAP2C, CTSS, VAPA, KRT72, HIF1A, DSC2, FLCN, RASA3, DUSP6, NPC1L1, ZNF573, TGFBR2, VAMP3, NKG7, IFIT2, RTL10, MYL12A, TSPOAP1, MGA, EEA1, PITPNM1, ABI2, SSR1, DET1, CLEC18B, BET1L, CEACAM4, COX6C, GPR20, OLFM4, ZC3HAV1, VSIG4, H2AZ1, PSMA2, VAMP5, RALGAPB, ATRX, CLIC2, LPIN1, CLSTN1, PCSK7, MAP3K20, ADARB1, AMFR, GLA, ELF1, ARFGAP2, RBM5, CABIN1, MPRIP, KRABD3, MRPL22, MOGS, RAB18, USP15, H3C12, EOLA1, FAM107B, AKAP17A, LETM1, KIF21B
Column: 10142_2023_1091_MOESM3_ESM.csv--Influenza
Caption: by the three illnesses, 78 DEGs were discovered using Jveen (Fig. 2D, Supplementary File **S2**)  (CSV 79 kb)

Genes (156): ZNF681, HMCN1, ALDH1L1, TMEM86A, ASIP, TMEM117, ITLN1, KLF5, COMP, ESM1, ITM2A, TDRD1, ZNF140, ZNF226, ARHGAP42, RHBDL2, ITGA6, GIMAP7, BBOF1, ACSM3, CENPC, SHISA2, STRIP2, THBS2, P2RY14, ZNF181, SUGCT, ELOVL7, ANK3, PLA2G4A, DSEL, RPL7, MLF1, DMC1, CCDC91, ALPK2, RFK, ZNF85, AMPD1, ECT2, ARL6, HSPA1A, SIRT4, AKAP12, SEC24A, HDAC4, CFAP36, SEMA5A, ZNF703, DRC8, ZNF77, CALHM6, MCMDC2, DNAJB4, ZBTB44, FAM229B, UTP23, CEP126, UNC5A, SMARCA1, AKNAD1, PPIB, PMS1, PSG9, MIGA1, CSF2, CIT, EHD2, FBLN2, ARL13B, SPAG4, FAM76A, MSH2, MRTFB, SELL, GATA6, TNFRSF13B, LEP, COL4A4, SLC1A3, RPS28, RANBP6, STEAP2, HMGN3, FAM162A, TLR1, NT5DC1, KIAA0408, SH3PXD2B, CCDC50, CEP57, UAP1, SBDS, CIART, JSRP1, CCDC102B, USP49, CHI3L2, PRPF39, ZNF101, CDHR3, ZNF420, SMPDL3B, FBLN7, BMP8B, TSPAN10, NDUFA5, NAV3, MMP11, ZDHHC11B, PDIA6, PDE6B, CDC37L1, IFT74, FZD6, HPGDS, SPP1, PDGFD, FBXO4, MAP9, CHMP4C, NKX3-1, SCRG1, TEAD3, TRMT10C, BOD1L1, PLEKHA5, AP1AR, SACK1D, HSD17B14, SPEF2, MYO10, ARHGAP29, LAMB1, DAPL1, SRSF11, ZNF597, VPS50, NPAS2, ETAA1, ZNF608, KPNA2, POU2AF1, ADH4, ZNF223, RTKN2, ZFP1, ARHGAP18, APOBEC3A, GNAI1, SPATA7, RNASEH2B, TMEM267, ZNF23, ZMAT1, CNTNAP2
Column: 10142_2023_1091_MOESM3_ESM.csv--COVID-19_COPD
Caption: by the three illnesses, 78 DEGs were discovered using Jveen (Fig. 2D, Supplementary File **S2**)  (CSV 79 kb)

Genes (1230): ZNF783, LY6G6F, RPLP0, SERPINB1, CLEC12A, FBL, FN3KRP, PIK3IP1, BUB1, LTBP3, ADHFE1, PFKFB2, CLIC3, TSPO, RMI2, CHST8, AIM2, CD52, DUSP2, TMEM25, CASP5, CDC45, KLF12, OSCAR, ARL14EP, CD2, LDOC1, TP53I3, TK1, LMNA, ABCB6, RRAGD, CIB1, S100P, GNA12, ASAP1, CYP2R1, C1QB, HSD3B7, PYURF, FUT7, SAPCD2, KIF3A, HABP4, SEPTIN1, SMPD3, ATP9A, CD22, KIR2DS2, PSIP1, PRC1, PRRG4, S100A12, RALGDS, PLAAT4, ACOXL, ASB2, LBH, CDK1, BEX2, PSTPIP2, MARCKSL1, HLA-DPA1, PIK3C2B, ULK2, PHGDH, CREG1, ALDH1A1, HAPLN3, AP5B1, BORCS7, OSBPL7, GP6, HOPX, CBLB, GZMA, AGFG1, TMC8, SDF2L1, UGCG, NELL2, BST1, CCRL2, SEMA4C, PYGL, FKBP11, ABI3, TPX2, BCL11B, ANKRD22, VPS51, LEF1, LTF, CLIC5, CLEC4E, TPST1, CRTAM, BMX, ANKRD9, NT5C3A, CDCA2, TXK, SPC24, NDUFAF1, MAGEH1, UCP3, VASH1, CTSF, SP4, ADGRE2, CHI3L1, TCTN1, PDGFA, AXIN2, CD58, CD7, HOMER3, DCTD, PID1, ACADSB, TPM2, SH2D3A, IFI44L, CRY2, F2RL3, ZNF337, CIMAP1B, ARG2, LGALSL, GPER1, SKAP1, ENHO, GALNT14, KIF2C, PJA1, SIT1, SLC2A4RG, MCUB, STMN3, PLBD1, ANKS6, SLC26A8, NQO2, CD244, TGFB1I1, MT-ND3, CHAC1, S1PR1, TMEM40, BBS2, TMEM50B, SLC2A3, CLEC3B, STRADB, GIMAP5, STOM, EMC3, TINAGL1, TRAPPC6A, KLRF1, CDCA8, SLC38A10, SLC38A1, LRRK2, PRSS23, BUB3, RAB31, IRF7, DYNC2I2, TGFBI, IKZF2, NAPEPLD, ITK, GBP2, TARBP1, PTTG1, TP53I13, DDX60L, APBA2, PCED1B, USP53, PCLAF, DCAF16, ZNF875, CENPU, MS4A4A, HLA-DMB, PAQR6, KLHDC2, CD63, BATF2, NT5DC2, THEM5, P2RX1, SPAG5, ECHDC2, AHCYL2, ZNF512, SRGN, KANSL2, GP9, CRIP2, TRAF1, LHFPL6, CMTM5, CETP, ASPM, SMARCD3, DHFR, CENPM, RPSA2, RPL4, MT-ATP6, GLS, GPR162, CENPN, AKAP11, ITGB5, NFIL3, CCSER2, VIPR1, CYB561, NSUN7, TBC1D4, LMNB1, SORBS3, PLA2G4B, EEF2, RNASE1, SLC4A7, NCR3, CTNNAL1, SORT1, NLRC4, FBXO6, TYMS, ZNF112, NEURL1, PYHIN1, LY9, THBS1, HPDL, PI16, TMEM42, ASCC2, TNFRSF25, KAT14, SCARF1, TFPI, ESYT3, KLRC4-KLRK1, ZDHHC14, MXD1, RFX7, PRDX4, VASP, TTC7B, LILRA6, OPLAH, C21orf58, FHL2, RTN4R, PIWIL4, BIRC3, PDZK1IP1, ACCS, ESYT1, ANO9, AGFG2, SLC44A1, ANKRD46, PASK, FLOT1, QSOX1, CDKN3, CA5B, IL4I1, EPSTI1, GIMAP6, CAPN5, OSM, LDHA, PRTN3, TTC39C, CCNA2, VPS13A, F13A1, SULT1B1, KIF11, LIN7A, SIGLEC5, IL7R, CLNS1A, LRIG1, IFI27L1, SLC51A, IL32, UCP2, SCRN1, CD72, LRFN1, RABGAP1L, CYSTM1, FCRL6, RORC, GADD45G, MGST1, HKDC1, SPOCK2, NOG, KCNJ15, TIFAB, IFI27, CDIP1, BACH2, MKI67, AP1S2, IL18R1, UBE2C, ARL4C, GRPEL2, CTSW, OIP5, PRRT4, ZNF2, ABCA1, ESAM, DHRS13, COLQ, MZB1, COL9A3, ENGASE, PRXL2B, ZNF540, LLGL2, DGKA, PCGF5, CD55, SIRPB1, LETMD1, FAR2, ITGA7, CACNA1C, ABLIM1, UPP1, GDF15, B4GALT2, RPL8, FCER1G, SAP30, RPS13, KIAA0319L, CDC42SE2, SH3GLB1, ZFP30, LTB4R, ITGB3, TPCN1, FKBP5, SLC66A2, RECQL4, IFIT3, GPR160, ASPH, PRR5L, EEIG1, PCOLCE2, NOXA1, GAS2L1, ASGR2, ARL8A, AGTRAP, OLAH, KLHL25, ZNF529, PLSCR1, ZDHHC12, AK4, HJURP, FCGBP, S1PR5, TTC3, CDKN1C, APBB1, PDE2A, ZNF721, GPR183, BCL3, C3AR1, CD96, PKMYT1, DHCR7, FGF13, TNFAIP6, DNAJB1, MSRB1, AGAP3, THAP12, XK, TP53RK, WDR11, ENOPH1, FAM117B, SNX27, FCAR, EEF1A1, SLC41A3, COL6A2, TBC1D10A, RTN2, UCHL1, FBXL13, RPS14, PRR5, RABAC1, TEDC2, CTDSPL2, RAB32, PDCD4, TMEM181, BTG1, CEACAM6, LDLRAD4, CD70, KMT5A, TIGIT, TLR5, CRISPLD2, TMEM140, TSHZ1, TIMM10, MSRB2, LGR6, LEPROTL1, MAP2K6, P3H4, PTCRA, REPS2, SEC11C, SGK1, ETV7, TBX21, LIMK2, KCNK5, MIIP, CSGALNACT2, ELL2, TIGD3, CTSA, NTSR1, C1RL, MT-ND2, PTPN4, KLRC4, CR1, S100A9, STIL, UBAP1L, SERPING1, APP, DCAF17, KNL1, INPP5E, RSL1D1, RPL18, ARHGAP24, PLEKHG4, LILRA5, SEPTIN9, CEP19, PTX3, BAG1, IL23A, CTDSPL, KIAA0040, ENOSF1, IL21R, CENPF, IL1R2, PCNX2, HPSE, MTR, AIF1L, CLEC10A, SUN1, TRAPPC5, CTTN, FBXL16, SLC37A2, ZCCHC18, CLEC4D, TTC16, INHBB, HLA-DRA, SPC25, SMOX, LDHB, NMUR1, KIR3DL1, ETNK1, TPPP3, HLA-DMA, GPR42, CLEC1B, MT-ND6, TMT1B, PXK, IL18RAP, ARHGEF10L, MRC2, RPL36A, MGLL, CD38, ARHGEF9, MMRN1, RPL13A, EOMES, IFI35, CHPF, TMEM45A, SPIB, GZMH, TACSTD2, MS4A1, SLC8A1, CLEC2D, TLR4, DIAPH3, CDCA5, SARAF, DDAH2, LCN2, OTOF, TROAP, KLHDC8B, BANK1, BIK, EIF3D, FCGR1A, ASTE1, NAAA, CTSD, QPCT, MYLK, MXD3, DNAJC5, HLA-DQA1, TLE2, ITGA2B, NAB2, TMEM106B, OSBPL3, FCRL3, OAS1, EAF2, EPHX2, CITED4, EIF4B, DYSF, ENO2, PRKAR2B, TOP1, FPR1, PRKRA, TIMM10B, BAMBI, MMP8, CD28, PRAG1, LPAR6, FAM169A, OFD1, SHCBP1, AKT3, ALOX5AP, FFAR3, PLEKHF1, ECRG4, GRAMD1A, CDCA3, RPL26, CNIH4, NOP53, SP100, ECI2, PCMTD2, B3GNT8, TMEM88, SLC6A9, SLPI, ADCY3, KAT2A, GZMM, FLT3LG, ZNF395, ID3, CPA3, FSTL1, TRIM44, SEMA3B, FCGR2A, RPSA, PML, TXN, LFNG, BICDL2, PLIN5, BIRC5, CA4, CEACAM8, COQ10A, KLRD1, HMGB2, IGF2BP3, GOLGA8B, ZBTB40, GBA1, PARP9, AKIRIN2, DBN1, PLEKHA1, CD6, CFLAR, SIRPD, CCL5, FANCF, FCER1A, P4HTM, SHISA5, HSPA8, FNDC3B, GIPC1, NME1, CEP78, RPL13, MYBL2, EIF4A2, KLF7, MRFAP1L1, MYL6B, ABHD14B, KLRG1, RHCE, ZNF671, PLAAT2, FAM20A, VPS9D1, PFKFB3, EPN2, MAFG, PBK, CENPW, DIPK1B, THEMIS, IL2RB, VEGFB, DYRK2, CCR3, ZNF438, NAIP, SPARC, TESPA1, LRG1, CCDC14, CCDC78, TENT5C, CDT1, AGAP4, ESYT2, ACRBP, KREMEN1, MEAF6, SAMD3, RPS4Y2, ETS1, AQP9, IFITM2, NAMPT, NECTIN2, NEXN, ALPL, GINS2, FANCI, FYN, PRNP, LUC7L, TMEM204, MEX3C, CDC20, INSL3, DIMT1, CNN1, STAT4, UBE2J1, OASL, S100A11, SHISAL2A, SLC16A3, RNF213, VSIG1, TMEM245, IL11RA, CARMIL2, SYNPO, DNASE1L3, CD160, HSF2, SLC24A3, VWF, PAFAH2, ROPN1L, CD40LG, GPR84, FBXO21, SSH1, DNAJB11, VMA21, MT-CO2, ZNF550, PLEKHB1, MXD4, PADI4, GPR141, MAN1A1, ACKR3, MS4A7, BCL6, FAM209A, EBLN2, MAL, CLU, SAMD10, LSMEM1, PGLYRP1, G0S2, UHRF1, ALG13, SIGIRR, LMBRD1, IRAK3, PLD4, SELENOM, KLHL3, RMP64, F12, ZBTB4, RCAN3, LGALS2, CAMKK2, DDX10, IFI6, PHF21A, CD48, SOCS3, ABCA13, CD177, PAXX, LRPPRC, TMEM203, HVCN1, RNF24, CEACAM1, UBTD1, SMAD3, RPL30, LTB, GNG5, LY6G6D, TMIGD2, MYL9, POC1A, E2F7, LTBP4, HLA-DPB1, IFI27L2, MYCL, SPTLC2, CLPB, SELP, PRKCQ, CFAP97, GK, RYK, FSTL3, TAGAP, CCDC71L, FAH, GADD45A, MCTP1, LCK, SLC36A1, MCM6, LIMA1, CD3E, C3orf18, CPT1A, CMPK1, S100A8, ZNF83, SARM1, GTSE1, RPL15, RSPH9, BEX1, RPH3A, DEPDC1, ADRB2, IGFBP2, TAGLN, ST6GALNAC6, STAC3, TLR2, HLA-DRB1, PRPS1, RPS16, EIF4G3, CCNB2, GNLY, ESPL1, SCML4, AMIGO1, MYBPH, CCR7, SLC37A3, MEF2B, SH2D1A, TBC1D31, PPP2R2B, GLT1D1, CXCR6, FAN1, MPZL2, YPEL1, CHST7, STPG3, FRMD3, PLXDC2, RARA, AKR1B1, LHFPL2, MITF, TPM1, HOXB2, GCA, CDK14, IGIP, PLCG1, CIRBP, SARDH, USB1, MINDY1, CYTH3, MDFIC, GATA3, KCNG1, INPP4B, RAB15, SLC6A6, UBE2Q2, ENTPD1, CD8B, MILR1, ADAMTS10, BRI3, EIF3L, SLC66A3, TCF7, C10orf105, PIM3, RPS23, S100A6, PLXDC1, RAD51, SAMD14, SYTL2, MBOAT2, IL10RA, KLF11, SH2D2A, SPOCD1, HMMR, FAM120C, C12orf57, RPS6KA5, MCTP2, WDFY3, MYBPC3, FOSL2, GCSAM, IL1R1, KIFC1, TRIB2, PCID2, CAMP, RUNX3, DNM3, CACNG6, NCF4, PPP1R2, RSAD1, AUTS2, BMI1, CPVL, AZU1, ZXDB, ZAP70, MME, TECPR2, RNF125, ANXA2R, EIF3H, JDP2, SLAMF6, ELP2, RPS2, HPR, FOXM1, MT-ND5, ADCY4, PCBP4, MCEMP1, RNF208, PREPL, PTGDR, CACNA1E, BCL11A, RALB, LPAR5, ALOX12, B4GALT5, AGPAT2, ABCC3, PLIN3, BPI, ZSCAN18, MAP1LC3B2, APRT, CD274, MPIG6B, GARRE1, STYX, GPR68, MATK, ANO10, BIN1, RPS21, TREML1, DHCR24, GYG1, RPGRIP1, ZBP1, NDC80, POGLUT1, EVL, IRF8, LANCL1, PTGER4, AMPD2, KCNC3, ABLIM3, BCL9L, NOL3, DEFA4, FAM43A, REM2, MT-CO1, SEC31B, FKBP9, JCHAIN, IL27, RASGRP1, HIPK2, MANF, DNAJC13, PPP1R13B, SLC7A5, ITFG2, PGAP3, FOXO1, RGS16, ZWINT, AQP10, NADK, POMGNT1, ZNF831, TP53I11, RPL22, CREBL2, DBP, CHN2, IFITM1, KLRC1, CDC25B, TRMT13, GPSM1, SH2B2, UBE2S, MAOA, CAPG, DENND2D, DOK3, BATF, SDR39U1, NTNG2, PDLIM7, NFE2, PGD, SH2D1B, MTMR3, MRNIP, CD4, PLIN4, ABTB3, CDKN2C, SQOR, ZFP62, ZSCAN2, MT1E, SCO2, ZFYVE28, RECK, VWCE, SLC22A15, SETD6, FASLG, RTN1, MTF1, YWHAH, JAKMIP1, ZBTB5, ATP6V1C1, NDRG2, NR1D2, PDIA5, LDLRAP1, PYCR1, ROM1, SDC1, KIF1B, RTL6, PTGDR2, SMARCAD1, TRIM4, SLC2A5, SRPK1, UPB1, MOSMO, WDR54, CMTR2, TRPM2, RETN, IFITM3, GRB10, TMEM243, NABP1, CCR5, IFI16, TLE5, IFI44, DNAJC3, CCNE1, MAP3K14, IKZF3, GPR174, MT-ND1, NPM1, ACOT7, DHRS3, GALT, CACNA2D2, MT-CYB, SLC25A44, CD74, ARL11, CCN3, TAMM41, ASB13, IQSEC2, ZBTB32, CD247, LY6E, FBLN5, RGL4, KLRB1, PRKACB, EGFL7, JMY, SAT1, PDE3B, ZCCHC2, PCP2, CCNB1, HLA-DOA, SCAI, MAPK14, LGALS1, FOLR2, DLG3, CST7, ZFP90, TRIM65, CMPK2, XCL1, MYC, PRKCH, FBXL17, RAD54L, RACK1, TC2N, CIITA, MCM4, TCN1, HAUS4, IL1RN, BEND7, BASP1, CNOT6L, ZNHIT6, GPRASP1, INHBA, P2RY10, MOAP1, AEBP2, RAB13, RETREG1, GP1BB, CMKLR1, TMEM91, ICOS, CARD6, RRAS2, NCBP2, ST6GALNAC3, PDE4B, DRAM1, EXOSC4, ARG1, RNASE2, IFFO2, STEAP4, RIPOR3, EIF2AK2, CKAP4, TAMALIN, HDC, CD83, RHOH, CD3G, ANG, CNOT7, TPST2, CDK10, HLA-DQB1, METTL22, PTGS1, TUBG1, ZBED3, RGPD5, TSPYL1, HK3, PPBP, ALPK1, PLAU, NSG1, HEBP2, ACSL1, SESN1, GPA33, GAPDH, SLC22A4, KLRC3, OXNAD1, SRXN1, SPATS2L, FGD4, MGAM, TGFBR3, LTK, DENND3, ABHD2, DOCK9, ZNFX1, REC8, RASA4, SMIM3, SBK1, SOX8, RPL3, FEZ1, TMEM38A, TIAM1, CDK5RAP2, RFTN1, AURKA, DNAI2, TRIP13, CSF1R, ZNF302, RPL5, TDRD9, ZNF787, NPC1, THEM4, LRRN3, NBPF15, ARHGEF3, ADM, FGFBP2, PLXNC1, CPNE5, TMEM119, TIMP1, RPL23A, SIPA1L2, ZNF266, CACNA2D3, DLGAP5, AKAP7, NUSAP1, CYP2S1, PLGLB1, TTC19, RSAD2, PABPC1, ZCCHC14, NSMF, BCL2, TRIB1, MAN1C1, CD81
Column: 10142_2023_1091_MOESM3_ESM.csv--COVID-19_Influenza
Caption: by the three illnesses, 78 DEGs were discovered using Jveen (Fig. 2D, Supplementary File **S2**)  (CSV 79 kb)

Genes (67): AKAP19, TAB2, KLF3, DENND6A, DENND11, ZNF561, TANK, PAPSS1, FAM174A, AZIN1, SNRPE, LPCAT2, ATF1, PLA2G12A, AKAP9, ANKRD36C, CAST, TSNAX, TRAF3IP3, BPGM, ATF4, GGTLC2, RAP1B, RBBP4, C1D, MRPL47, CTSG, BLK, FRY, FCGR2B, RAPH1, CD79B, ZC3H11A, IFT20, WASHC4, EIF3A, ST6GAL1, EIF1AX, CD24, PNRC2, FLI1, CXCR5, SLC25A32, HACD4, CD164, HYAL3, EIF3C, PPP1R15B, MCTS1, SNX10, NUP210, ARHGAP12, LUC7L3, VPREB3, CTR9, PRPF18, CD302, CYB561A3, PPP4R2, LSM5, MOSPD1, NUS1, SLC5A3, MCFD2, ZBTB11, SOCS4, AKAP1
Column: 10142_2023_1091_MOESM3_ESM.csv--COPD_Influenza
Caption: by the three illnesses, 78 DEGs were discovered using Jveen (Fig. 2D, Supplementary File **S2**)  (CSV 79 kb)

Genes (76): TUBA4A, GIMAP2, PEX3, CHIT1, ORM2, MAP4K1, CD5, TMEM263, VNN1, GRAMD1C, ORM1, GMNN, PABPC3, FCMR, MMP9, CARD16, GGH, PDP1, CR2, FABP5, FCRLA, GZMK, LY75, TYSND1, PIK3AP1, ELANE, CTSO, PLA2G7, TBC1D9, RHOBTB1, SLAMF1, CLIC4, SH3YL1, GPR18, RORA, NUBPL, TUBE1, DHRS9, HP, GOLGA8A, TNFRSF17, CYP1B1, CD8A, CES1, DTL, BCL2A1, P2RY8, DACH1, TOGARAM1, TRAF5, SACS, MYBL1, ATP1B2, TMCC1, E2F1, GIMAP1, ATF7IP2, PIK3R1, SLC2A14, CREB5, HLA-DOB, NAP1L1, PCYOX1L, MPO, PSAT1, RABL2A, ANXA3, PURA, DPP4, SAMSN1, UBASH3A, TRABD2A, ZNF600, RPS4Y1, RPL23, MBNL2
Column: 10142_2023_1091_MOESM3_ESM.csv--COVID-19_COPD_Influenza
Caption: by the three illnesses, 78 DEGs were discovered using Jveen (Fig. 2D, Supplementary File **S2**)  (CSV 79 kb)

Genes (8): CR2, PEX3, MPO, PLA2G7, CD8A, HP, PIK3R1, CD5
Column: 10142_2023_1091_MOESM10_ESM.xlsx-Sheet1-Source
Caption: in Enrichr, we screened for illnesses that shared hub genes (Fig. 8, Supplementary File **S8**)  (XLSX 16 kb)

Paper: PMC10205564
